Source: Rummagene, which extracts columns of genes from supplementary tables. Genes are given as human symbols even where the study used another organism, and not in the table's order.

Genes (26): CD63 COX6B1 CD68 PLEC RXRA PAFAH1B2 BID ITGB2 AGPAT2 PCK2 FADS1 COX8A CDKN1C MAP3K11 TLR9 TMCC3 MRAS MACROH2A1 FCN1 NDUFA10 INSR SERPINA1 HMOX1 BAX NCOR2 AP2A1
Column: v1.xml-Table_2-Gene

Genes (7): PCCB EIF2AK3 MTERF2 SOCS3 PIK3R1 XPC ALMS1
Column: v1.xml-Table_3-Gene

Paper: PMC8105277
